Paper: PMC5397577
Gene lists read by software from the paper's tables and supplementary files (Rummagene). Names were converted to human gene symbols, whatever the organism studied; row order is not kept.

Column: main.nxml--Gene_Symbol
Caption: validated the alterations of selected transcripts in shKLK6 clone 3 by qPCR (Figure 4D). **Table 4**  Summary of validated miRNAs and mRNAs and their metastasis-associated cellular functionsPAMBAMBIFOSVCANEHFTGF-β2RIT1RUNX2
Genes (46): ANGPT2, ANKIB1, ANKRD36, ANKRD36B, ANO4, APOBEC3G, ARFGAP3, ARL4C, ARRDC4, BAMBI, BRWD3, CALB2, CASP4, CCNE2, CEMIP, CHN1, CNTNAP3, CYP24A1, DPP4, EHF, FOS, GLIS3, GNG11, INPP4B, KLK6, MILR1, MNS1, NRP1, NUP62CL, PAM, PDE4B, PRSS12, PXDN, RIT1, RND3, RUNX2, SEMA3D, SYTL2, TCN1, TGFB2, TLR3, TNFRSF10D, TPRG1, TRHDE, TWF2, VCAN

Column: main.nxml--Predicted_RNA_Targets
Genes (7): BAMBI, EHF, FOS, PAM, RIT1, RUNX2, VCAN
